Source: Rummagene, which extracts columns of genes from supplementary tables. Genes are given as human symbols even where the study used another organism, and not in the table's order.

Genes (10): ATF4 FGF19 FGF21 FGF23 FGFR1 FGFR2 FGFR3 FGFR4 GAPDH KLB
Column: mmc1.docx-1-Gene_Name

Paper: PMC11403507
